Gene lists read by software from the paper's tables and supplementary files (Rummagene). Names were converted to human gene symbols, whatever the organism studied; row order is not kept.

Genes (130): EP400, CHD7, GRHL2, STAT1, SMAD4, EZH2, HDAC2, ZBTB33, FOXP1, FOXP2, CUX1, CEBPA, SOX17, FOS, ELL2, BCL3, RCOR1, HCFC1, GREB1, EBF1, H2AX, EED, LIN9, MITF, SF1, RXRA, BATF, MYB, USF2, OGT, TAL1, MAFF, PBX3, SREBF1, CHD1, GTF2I, NCAPG, RBL2, CENPA, RUNX1T1, EGR2, LMNB1, JMJD1C, BCL11A, VDR, MEF2B, NOTCH1, MAFK, ESRRA, KLF5, MEF2C, RNF2, FOXM1, SPDEF, SUMO1, NR4A1, RBBP5, NFE2, FOXA2, TEAD4, SMARCC1, SFPQ, E2F1, CBX2, CIITA, MYBL2, TAF1, ZBTB17, EHF, PPARG, XBP1, KDM4C, MECP2, CEBPB, FOSL1, CBX7, SFMBT1, SOX9, TFAP2C, TP53, FOXO1, NIPBL, TCF7, BRF1, BMAL1, HDAC6, ESR1, CDK9, CHD2, SOX4, E2F7, CBX5, TCF21, SP2, ATF1, STAT6, EZH1, MYH11, IRF3, XRN2, STAT5B, RARG, SMAD2, LEF1, MAF, STAT2, HDAC3, SRF, RFX2, TBL1XR1, BRD2, KDM3A, E2F3, CBX8, MBD3, NR2F1, TFAP2A, POU5F1, IRF5, NR2F2, FOXP3, HOXB7, JMJD6, KLF4, GATA6, SALL4, RFX5, ATF7, GATA3, GATA4
Column: 13048_2021_766_MOESM4_ESM.docx-0-ID; 13048_2021_766_MOESM6_ESM.docx-0-ID
Caption: analysis were identified among 495 differentially expressed genes in terms of overall survival (Fig. **S2**)  Additional file 4: Table S2. Prognostic immune genes for serous ovarian cancer patients. Index = risk score; HR, hazard ratio; HR.95 L, hazard ratio with lower 95% confidence index; HR.95H, hazard ratio with high 95% confidence index

Genes (21): MSR1, OBP2A, CYBB, CX3CR1, ITGB2, C5AR1, BCL10, PENK, GAL, RBP1, ANGPT4, EBI3, RARG, ESM1, PRLR, FABP4, IL27RA, SYK, CD86, HCK, PI3
Column: 13048_2021_766_MOESM3_ESM.docx-0-Gene; 13048_2021_766_MOESM5_ESM.docx-0-Gene; 13048_2021_766_MOESM2_ESM.docx-0-Gene
Caption: and absolute fold change > 2, containing 188 downregulated and 307 upregulated genes (Table **S1**)  Additional file 3: Table S1. Differentially expressed immune genes for serous ovarian cancer patients (p-value < 2.76 × 10− 5 and absolute fold change > 2). ConMean = Mean expression level of control group; treatMean = Mean expression level of treatment group; FC = fold change

Genes (28): FAS, CD86, EBI3, CD48, CSF1R, CTSS, NFKBIB, RASGRP1, PTGFR, IKBKE, RAC2, MSR1, VAV1, HMOX1, NR5A1, S100A9, FGFR1, RELB, FCER1G, HCK, CYBB, IL1B, C3AR1, BCL10, TYROBP, ITGB2, CSF1, CCL4
Column: 13048_2021_766_MOESM7_ESM.docx-0-Genes
Caption: among the 46 genes that we have shown to be correlated with TFs (Table **S5**)  Additional file 7: Table S5. Immune related genes were identified in ChIP-seq data of CIITA, BATF, VDR, and CBX2 from ENCODE and GTRD databases

Paper: PMC7844906
